Paper: PMC6489231
Gene lists read by software from the paper's tables and supplementary files (Rummagene). Names were converted to human gene symbols, whatever the organism studied; row order is not kept.

Column: 12915_2019_654_MOESM2_ESM.xlsx-Sheet1-Gene
Caption: significant predictive models for RNAi-based dependency scores for 19% of the analyzed metabolic genes (16**2**)  CRISPR models. Excel table containing statistically significant predictive models found using the CRISPR screen. (XLSX 39 kb)
Genes (253): ACOT12, NME3, PFAS, FASN, MTREX, NDUFA5, ADSS2, NUDT2, RPL14, GNMT, NDUFA11, TYMS, CRLS1, COX7C, GPX1, MAT2A, IDH3A, PDXP, SLC38A2, SLC25A26, GAMT, NDUFB9, PGD, UAP1, ATP5PB, SLC25A19, ACSL3, NDUFS7, PRDX1, ATP5PD, RPN2, NMNAT1, NDUFB6, ACOT4, SETDB1, UQCRC1, NDUFS3, NDUFC2, PYCR1, SPCS2, SDHC, PGAM1, RPE, CS, SLC26A7, RPIA, ACLY, FDPS, ASAH1, PAICS, DTYMK, ATP1B3, UMPS, NADK, ATP6V0D1, ALDH9A1, NDUFB8, ATP2B1, SLC26A9, ADH6, OGDH, SLC25A1, NDUFS5, ALG5, AHCY, OXCT2, DLAT, PDHX, OXSM, EXT2, NDUFA9, PMM2, NDUFB10, PPA1, SGSH, NDUFV1, NDUFA2, SLC4A7, COQ2, SDHB, ATP2B4, THTPA, IREB2, AHCYL1, MPI, GART, SOD2, PKM, ITPKB, SLC25A3, CBS, NT5C2, BCAT1, AK1, DUT, ATP6V1B2, SLC25A11, ATP5F1C, ATP1A1, SLC7A11, ATP5F1D, UQCRC2, DHFR, NDUFB7, RRM1, ACO2, B3GAT3, UROD, PGS1, NDUFA10, NDUFB2, NDUFB4, CYC1, AKR1C1, PC, NME2, SMPD3, GFUS, GALNT3, ATP6V1H, IK, CEPT1, FABP1, GLUL, PLPP2, PPA2, PPOX, GPX4, CYP27B1, CYP2A13, PLA2G2A, DPM1, CMPK1, ACAD9, TPK1, COX5A, LPGAT1, GNPDA2, GOT2, ALPI, MTHFD1L, PAPSS2, PFKFB2, TH, NAGK, G6PC2, ATP6V0B, ATP6V1D, NDUFS4, GUCY1A2, SLC5A3, PDE2A, ASNS, ST3GAL6, FH, LYZL1, ACP2, SLC7A1, MGAT2, AUH, NDUFA8, ALDH3B2, NADSYN1, SDHA, NT5C3A, PIGF, MTHFD1, DLD, NDUFB5, NSF, NDUFS8, RPN1, CTPS1, MDH2, UGCG, UQCRQ, PLCB4, ATP6V1C1, FDFT1, ADSL, DCXR, COX6C, DHODH, MVK, UEVLD, INPPL1, ATP6V1G1, SLC3A2, MVD, ANAPC11, ATP6V0A2, NDUFS1, ATP5F1A, SPCS3, SLC6A9, ACAT2, ATP5F1B, PAFAH1B1, CAD, SLCO1A2, UROS, PSPH, DBT, SLC1A5, ATP5ME, SLC33A1, BCAT2, DLST, CPT2, EHMT1, ATP6V1E1, SGPL1, OAT, IMPDH2, ALDH18A1, SDHD, COX6B1, ATP5MG, NDUFS2, SCD, CDIPT, SLC28A1, UQCRB, PAFAH1B2, HS2ST1, DHCR7, CMA1, PAPSS1, SLC16A3, PI4KA, ALDOA, ATP5F1E, PIP5K1A, FECH, ATIC, AGPAT1, COX4I1, CYP1A2, COX5B, ENO1, SLC6A5, TXNRD1, GUK1, DOT1L, ATP5MF, SLC7A5, PDE6B, FPGS, IP6K1, KDSR, HMOX1, SLC25A22, MAN2B1

Column: 12915_2019_654_MOESM1_ESM.xlsx-Sheet1-Gene
Caption: Our analysis resulted in significant predictive models for RNAi-based dependency scores for **1**  RNAi models. Excel table containing statistically significant predictive models found using the RNAi screen data. (XLSX 32 kb)
Genes (199): CYP2F1, TPSD1, ATIC, DHFR, B3GNT6, GUCY2F, APRT, RRM1, CYP46A1, NDUFB8, DGKE, MMAA, CYP4B1, NDUFB2, UQCRB, MBOAT2, OCRL, PFAS, ALOX12B, SLC3A2, TXNRD1, NDUFV1, SLC7A1, INPP5E, SLC17A5, DCXR, SDHA, SLC33A1, NDUFC2, PLA2G6, ADCY6, ABCB4, COX4I1, HS2ST1, SLC38A2, TPO, SLC25A3, HK3, ACOT12, AHCY, NDUFB7, SLC6A9, B4GALNT1, RPN2, AADAT, PLPP1, PIP5K1A, SLC2A3, ACOT2, ATP6V0E1, SLC5A3, HS6ST3, DGKI, HS3ST2, GUCY2C, ADK, ALG12, ALDOA, NDUFB9, MTHFD1, PLA2G2E, SLC38A3, CS, PDE2A, AGPAT4, ATP5PD, GLS, PAFAH1B1, CYP4F12, SLC5A7, NT5E, ACADL, OGDH, CYP26B1, IMPDH2, ETNK1, ACSL6, ACP3, ST3GAL2, ELOVL2, PLCXD2, CBS, MPI, CMPK1, ENTPD2, PI4K2A, GLB1, MAN1C1, SLC25A12, ABCC5, BLVRA, ACAT1, SLC25A10, ALDH1L1, ACAD9, SLC19A1, GNS, UCK1, SETD7, GBA1, MGAT5, HKDC1, SLC25A15, HAS3, ACADSB, PEMT, ATP6V1F, NT5C3A, DDOST, TUSC3, CHST4, PAICS, NDUFS7, AKR1A1, SHMT2, DHCR24, PGK1, ST3GAL5, ALAS2, CNDP1, PLCD4, DOT1L, ACLY, PI4KA, ATP2B2, MCCC2, ADSL, PNLIPRP1, DBT, GART, ATP6V0D1, ATP5MF, NDUFA11, PRDX6, UROD, MGAT4B, NME2, NDUFV3, ATP5F1D, PRDX1, HADHA, PLCE1, ADSS2, PLCZ1, NSF, PNLIPRP2, MTHFD1L, UGT2B7, B3GNT2, OGDHL, B3GNT7, GNPDA1, ASNS, FOLR3, SUCLG2, SOD3, GBGT1, FDPS, SOD2, SDHC, CYP2A13, UAP1, AOC2, COX8A, SCD, ATP1A1, DPM3, SLC27A2, KMT2C, ADCY10, GALNT8, CSGALNACT1, HSD17B10, UQCRC1, PTGS1, SLC7A2, GPX1, INPP5A, IDH3A, FASN, ESCO1, ATP5MC1, DAD1, HMOX2, NDUFS1, ATP5F1A, SLC6A5, PLPP2, NDUFS5, SPTLC2, GCK, ACO2, ATP6V1B2, GALNT10, KDSR, ENPP1, SYNJ2, DHODH, TKTL1
